Gene lists read by software from the paper's tables and supplementary files (Rummagene). Names were converted to human gene symbols, whatever the organism studied; row order is not kept.

Genes (2301): AXL, OLFML3, IKZF1, PAX2, MATN4, GRIA3, NME5, CIMIP2C, TNF, KCNB1, C1QA, STAC, EGLN3, COL5A2, ADGRL4, MEI1, STMN2, B3GAT1, SAMD4A, SMOC2, PYROXD2, SV2C, NDP, KCNA4, CLIC5, TCEA3, SERPINA5, TBC1D16, S100A2, CTSE, NREP, BBOX1, WNT10A, CAPS, IGSF23, SYT1, ANHX, SRRM3, LRG1, LCP1, CPAMD8, CAMK2A, PRRX1, PI16, PRTG, A1CF, FBLN1, CD52, CFAP54, LMCD1, COL1A2, FSTL4, MMP16, PCP4L1, PGBD5, ABI3BP, PCDH15, GZMH, RASSF2, HOXD8, CD96, NXPH4, PRKG2, GIMAP5, EREG, KLK11, LDB3, TAFA5, SELP, CXCL17, ANTXR1, OBSL1, DNAH11, MPL, COL4A3, TMEM255B, AQP3, HRH2, CFAP52, PTPRZ1, MT-ND4, FRMPD2, TRIM58, EFS, DUSP2, CXCL8, EPYC, VCAM1, IL40, TTC22, EOMES, TAL1, FAM13C, CFAP161, DUSP9, ASPA, LAT2, CD3E, LYN, SAMD3, LRRC4C, ZNF205, CABP1, EPS8L3, CCL2, CALCRL, DYNLT5, PKHD1, SERTM1, NPTX1, MGP, CCDC175, DLL1, SERPINB6, DLX6, ZNF470, ARHGEF15, DEUP1, PYCARD, MFAP2, VWF, MAMDC2, ZNF683, ST6GAL2, GALNT17, SMPX, THBS2, ETNPPL, CAPG, HTR4, PRIMA1, CCL21, CFB, SP6, CDH2, SLC5A1, BASP1, PEG3, CDH12, CALCB, MAP1A, CASQ1, SNTB1, CD69, CCL5, TYROBP, PLD5, KCNB2, FGR, TAT, MAP3K7CL, CNRIP1, TMEM171, SEC16B, SORCS2, SERPINB2, GPC4, SLC26A7, WFDC1, QRFPR, RUNX3, ZSCAN18, SH2D3C, LDB2, BRINP2, ANXA13, TGM2, KCNA3, LRRC7, CACNA2D3, PDZK1IP1, SYT9, PYGM, CCDC68, SSTR3, DYRK4, FMO1, TMEM200C, FNDC5, P2RY10, IHH, TCEAL6, MAP7D2, MGAT4C, CLDN5, TMPRSS11A, CA3, DNAI1, PCSK9, SLC35F3, PDE2A, GRIN2A, DIPK1C, SPP1, AK5, SERPINB7, TCERG1L, TBXAS1, LY6G6C, SPDEF, CPO, OIP5, FLNC, PLSCR4, EFCC1, CD72, MATN1, EXTL1, IGFBP5, ADGRL3, RIMS4, HENMT1, FGFR1, JPH3, BARX1, COL15A1, LGR5, ADGRB2, GPRC5A, ESR2, APLNR, P2RY14, PGLYRP2, NCR1, PLN, SYT13, MSLN, NT5C1B, F11, TBX3, CAPS2, ANKRD24, CFAP77, RELN, DAPL1, NKD2, CA8, GRK3, SIDT1, FNDC1, CD4, AIF1, EFNB3, EXOC3L2, WFDC2, UGT3A2, SLC22A3, MDH1B, MESP2, APOE, CA14, SLITRK6, OVOL2, PEAR1, LRP4, TMEM151A, HSBP1L1, LRIG3, PRKCB, HOXA11, ATP10B, COL8A2, SACK1A, MXRA8, CIST1, MARVELD3, MMP9, HTR2A, SLC6A14, ENPP6, FAT4, MALL, C1QTNF7, FBN2, SLC7A8, LINGO3, HNF1B, LIX1L, ART4, SLC35F1, SSUH2, NXPH2, TTC34, FOLR1, RASD2, SFTA2, KCNN4, ATRNL1, GPR87, COL6A2, CORIN, SMPD3, FAM78B, GABRB2, UBASH3A, PDZRN3, KCNQ4, SSTR1, ATP12A, AOC3, HOXC11, ARMC3, SERPINB10, ADAMTS14, RUMY1, MDGA2, CHST15, DTNA, ZSCAN23, PSD2, GRIA2, CIITA, SFRP1, CADM3, PCDH18, FAM167A, JPH2, PROS1, DPYSL3, ISG20, ARHGEF10L, CSMD3, MFAP4, KLK8, SEPTIN3, TMEM45B, FCER1A, AKT3, RGS6, PCDH7, CCL26, CFAP65, CLDN11, PRSS8, EDNRB, FOXA2, SLC45A1, VSNL1, HSPA12B, GPC5, GALNT3, ZDHHC14, ITGBL1, HMGCLL1, KRT8, RXFP2, DPP10, SYBU, CNTN4, OTOP1, ARL9, NKX2-1, FRMPD3, LOXL1, S1PR4, DPEP1, B3GALT1, EBI3, GJB3, SPAG17, SFN, NHERF2, FBN3, TMEFF2, LVRN, ANO1, PADI4, WFIKKN2, GBA3, LMO2, ZNF354B, SPP2, SYT8, FASLG, GYPC, MMP1, AMIGO2, SLC2A5, NRP1, TAC4, ROR1, DPEP2, RSPO1, CRYBG2, RTN4RL1, FLI1, UGT1A6, SORCS3, STC1, CNTFR, ARHGAP8, MYCBPAP, ECE2, WNT2, FAM124B, NRG2, SCN3A, MAP3K19, CAMK4, ADGRD1, PRELP, C9, ABCC11, PLSCR1, ITM2A, TRIM29, RFX2, BNC1, FAM163A, FAM43B, COX4I2, RGL3, ARHGEF9, EPHA7, DENND2A, NKD1, TRPC4, PDE11A, ATP8A2, DYDC2, PWWP3B, MACROH2A2, CD22, HMGA2, PALMD, ISLR2, IRX3, SERPINB11, PHF21B, CHD5, MYRIP, CACNA1H, CLEC12A, ZNF25, MYLK, FAM3D, C4BPA, TNXB, PREX1, CDH18, NOVA2, SLC6A12, KCNMA1, CXCL12, PEBP4, CSF1R, ARMCX2, TENM3, CNGA2, LCP2, CD53, THBD, BCHE, PRKD1, ACSBG1, WDFY4, GRAMD2A, ADAMTS19, GP2, SACK1B, CHN1, KRT82, CA13, FAM3B, GRIN2C, KCNE1, SEMA3D, ITGA11, TF, CLEC4A, TSHZ3, GSC, S1PR1, SBSPON, CHST4, TAFA4, EMILIN3, OLR1, RNASE1, LSAMP, IL7R, CD300LG, ACTN2, ST6GALNAC1, LMX1A, THRB, GDF7, GALNT13, TRHDE, SNAP91, COL13A1, KLHL40, SV2B, FGL1, RFLNA, PURG, SYK, ADM2, PGM5, STEAP2, CACNB2, MAOB, STMND1, GALNT15, CHST9, BCL6B, HAO1, OXT, C6orf15, PITX1, DCHS1, TNC, MAK, CD48, ZNF366, NLGN1, IGDCC4, TPPP, PTGS2, ANPEP, RASEF, C1QC, GFAP, REEP1, C7, PODN, CSF3, RBP5, SAMD14, HCK, GABRA3, PIK3R6, ACVRL1, LDLRAD4, LBH, ROS1, SYNPR, PIEZO2, PRLR, ESAM, ADORA1, CD7, RAB9B, CSRNP3, PDLIM3, TBATA, RBFOX1, FLT4, SULT2B1, FGL2, FAM177B, OLFM2, HTR2B, SP5, PRSS35, HHIP, PRMT8, RUNDC3B, ZNF671, TMEM200A, TBX18, ST3GAL1, CELF4, LRFN5, ITGAM, GUCY2D, ABCB11, XDH, FYB2, LEF1, JAML, LRRN3, LKAAEAR1, THSD7A, TRIM60, CFP, CCDC3, TGM6, RSPH14, RASGRP2, NTRK3, DGKI, CYP17A1, LRRC38, VAT1L, ILDR2, KCNG1, ARHGAP20, NCAM1, CCN5, EPHX4, ATP6V1C2, CNTN1, CHP2, MMP2, IGFBP2, ADAMTSL1, MALRD1, HOXC10, OSTN, SPEG, SLC37A2, B3GALNT1, TPSB2, JHY, DLX5, TERT, SLITRK5, GAS2, WT1, TOX3, C17orf113, ZAP70, CCDC136, HOXA9, CSF2, MDFI, GJA4, ST8SIA2, SLC39A12, GNG4, PPP1R1B, FGD2, TSPAN2, PRRT1, JAG1, ZNF423, LUM, RTN1, KCNQ5, ATP2B3, SYNDIG1, CACNA1E, BPI, MYOCD, RHOBTB3, GLI2, ART3, SLC34A2, WNT11, RALYL, ADCY5, SULT1E1, PTPN7, LZTS1, MEOX1, SLC25A34, RIMS1, RASL12, IDO1, DLGAP5, PTGER3, SEMA6D, SSC5D, PLPPR4, APOBEC4, KCNK3, PDZRN4, FOXS1, IGFBP7, CHODL, FBXW10B, SLC46A2, THEM5, SULT1C4, TOX, MPEG1, AXIN2, DLX2, CORO2B, ADAMTS16, RUNX1T1, CLDN7, MUC1, KCND3, SERPING1, PTGDR, PID1, RAI2, CD86, COL26A1, MTCL3, SALL4, POPDC3, LAMB3, GPR176, XPNPEP2, INSYN2B, FOLR2, LIMS2, MAPK15, FABP7, RPH3A, NPAS4, CYTH4, CYP7A1, NDNF, FCGR2B, CFAP141, GJB5, CLDN15, PDK4, PKHD1L1, CDH22, ALDH1A1, HOXC13, ANGPTL1, SERPINA11, S100P, PKP3, PLPPR1, EFHD1, MYLK2, ANKRD55, ABCC9, ANKRD22, PLPPR5, SRARP, MMP23B, LIPH, ALOX15, PPP1R1A, GALNT6, CA10, SRGN, XK, MDFIC, SPRY3, HAP1, PCDH20, ABCA8, IL36R, GPR173, SH3TC1, VGF, PLA2G3, ALOX5AP, CCDC198, CFAP58, ZBBX, PTGFR, UBXN10, EXOC3L1, GPR171, MARK1, PECAM1, CTXN3, HGF, PIK3C2G, MYL9, WSCD2, SLC16A6, GRID2, DPT, FBXL22, PLD4, GSDME, PLA2G7, KIAA1614, EPB41L3, AKAP4, ADAMTS10, GABRR1, TNFAIP2, UROC1, S100A14, AQP9, MEF2C, PLP1, DKK2, ABCB4, PIANP, ANK1, OTULINL, CRACD, GREB1, ADAMTS9, SNTG1, DNAH2, ELMOD1, ANKFN1, FIBIN, FREM2, UBD, TFF1, CYP1B1, PTCH2, NID1, MT-CYB, CADPS, CLDN16, NPPC, NCAM2, ASPNAT, SCNN1G, MAF, VSTM1, GBP6, SCRN1, NALF1, PODNL1, CNR1, SLC27A2, SLC4A3, WNT2B, IRS4, TFF3, VEPH1, TLL1, ABCD2, SPINK5, GRAP, RAMP3, C3orf70, BMP6, AARD, MRC2, TP63, FCGR3A, CX3CL1, MT-ATP6, BGN, ST6GALNAC3, PLCL2, COL6A5, GUCY1A2, FHL1, CD83, PLCB4, HOXD10, EDNRA, COL19A1, HRC, DTHD1, SNX20, ADIPOQ, GDPD1, SDK1, RIPOR2, CD74, SGCA, KIAA1755, MCOLN3, EFEMP2, SCGB3A2, LONRF2, LDLRAD1, CCL4, CALHM5, CNN1, ACOT7, DCLK1, MSR1, SLCO2B1, KIAA2012, SCN2B, CDC20B, APOA1, GNLY, ITGA8, WDR38, DOCK3, GNG8, FAP, CIBAR2, SLITRK4, ADAMTS15, NCF2, SGCD, THBS4, KCNIP4, FOLH1, TEX26, NEU2, ZNF804A, PRDM12, ADD2, DNAAF11, HFM1, HTR5A, SLC10A4, LAMA2, TSPEAR, EDN2, LPO, LUZP2, TMPRSS2, DEPTOR, GPX2, SPOCK2, CBLN4, FAM187A, IGF1, GRM7, TMEM252, COL12A1, C1QTNF6, CD244, BEX4, ANGPT1, SLC26A5, GCNT3, LRRC71, DEFB1, KIF5A, EFHB, NRK, F2R, IL12RB1, TH, CD8A, CMTM5, SPARCL1, GPIHBP1, COL4A6, SGSM1, CAVIN2, ADGRF5, FMO2, SRD5A2, ATOH8, PHACTR3, SH3BGR, ITGA7, MROH2A, ISM1, PLET1, LY6H, STAB1, PHF24, ATG9B, VIPR1, NLRP1, PAPPA2, CKMT1A, APBA1, ATP1A4, PABPC5, GHR, MMP12, SPOCK3, GDF10, AQP1, CLEC3B, DEPDC7, PPDPFL, LRATD1, CLU, GRIA1, F13A1, GPC6, CCDC190, GDF15, TFCP2L1, FAM110D, L1CAM, SLC51B, NKG7, EXOC3L4, RPS6KA6, SPATA25, VAX2, USHBP1, DNAJA4, SPINK9, SNTA1, ITK, MEOX2, FYN, PLXDC2, SOX10, DACT2, ASIC4, SIX1, CLIC3, SLC16A14, ADRB1, DGKB, GPR137C, COL28A1, ADCYAP1R1, ZNF704, GPNMB, VWA3B, ADGRG5, ITGA9, COL3A1, CHI3L1, ADAMTSL2, WDR17, PAPPA, AGR2, ITIH3, KDR, VGLL1, PLLP, FOXA1, CPPED1, TCF15, CSGALNACT1, MAMLD1, ASTN2, KIF12, CFAP144, DZIP1L, UPK1B, LGR6, NOX5, HIGD1B, MECOM, GREM2, GDF6, RXRG, SRL, CAV1, PEG10, CYP1A2, TEKT2, KCNJ15, RBMS3, CHRM2, ROR2, GRIK1, TACSTD2, KNDC1, DLG2, CNGA3, ARHGEF25, TMPRSS3, FOXC1, FLRT1, FAM162B, HMCN2, LRRC10B, PTGIS, SPIN4, TSPAN1, METTL24, RFX6, HOPX, MRC1, SLC16A12, FDCSP, KIF19, CACNA1G, LYZ, GABBR2, SLAMF6, BLK, TRPV6, SSPN, ABCA6, LAYN, ARMCX4, OPRK1, KCNF1, EMILIN2, NALCN, TPM2, SCD5, MT-ND2, C14orf132, CD163, CDH13, RARRES2, ADAMTS12, TWIST2, PVRIG, GPX7, FAM167B, NGEF, MILR1, HOXC6, FAIM2, SPARC, LGI3, MME, ALDH3A1, TAGLN, HEYL, KLK9, RORB, PLA2G4D, LAD1, ITIH5, EFR3B, SCGB1A1, TSPAN18, TACR1, CHRNA3, LYVE1, HOXD4, ZNF385D, ATP1B2, CLMP, TRPV4, IL33, SCUBE3, DSCAML1, CHST1, SGIP1, LRRC43, CCNB2, MDFIC2, LPAR4, NOX4, VEGFC, ABCG2, SLC14A1, DOCK2, FLII, LRRC17, KIF1A, DKK3, IRF8, RASAL1, SELL, EVX1, MAP2K6, VSTM4, SPATS1, EML1, KRT75, CD44, LRRC36, CLEC2A, PARVG, PDE3B, RAMP2, DOCK10, ENDOU, KCNS3, MAL, CCNA1, ACSL6, CDKN2B, VTCN1, CDH11, IGDCC3, ESRRG, P3H3, USH1C, THY1, FMOD, ADGRG2, PCSK1, GNAI1, USP51, CLEC1A, MORN5, RIBC2, SNTN, FHL5, SLC24A4, GCSAML, RIPK4, LHCGR, TRPA1, CNTNAP2, CIMIP6, SALL1, C3, SERPINB5, SGCG, B3GNT9, CTNND2, GUCY1B1, SCN1A, FEZ1, RXFP3, BEND6, LSP1, LGI1, CD27, LYPD6B, MSI1, PLEKHG1, CX3CR1, GDF3, PCED1B, FGF13, GPX8, CPXM1, WDR49, CRABP1, TFF2, HEPACAM, WNT7B, SLAMF1, CXCL10, NGB, NOX1, RYR3, KLHDC7A, MAB21L3, ADAM22, FLT3, GLB1L2, C1QTNF3, CYP26A1, CDHR1, TMEM132E, CREB3L2, LAMA4, TENM2, PON3, CNTNAP4, ODAPH, PRSS16, PTH2R, SOX17, KLRB1, RGS7BP, SLC24A3, SOX18, SASH3, SDC2, C6, BCAS1, ISLR, GRIA4, HOXD11, TM4SF18, SLC15A2, MUC5AC, GPR85, KCNN1, KLRK1, KLHDC8A, SHISA2, PDGFRL, ANGPT4, CCDC180, GFRA3, NEU4, RNF150, CSPG4, CMYA5, MN1, SATB1, MEGF6, SBSN, GPRASP2, PLAU, MYOC, CFHR5, SULT1C3, MACC1, COL5A3, ADAMTS3, ARSI, CASP12, DDIT4L, EYA2, ERG, LY6G6F, CCDC80, CELF2, ADGRB3, EGFLAM, LEPR, CLEC12B, TRPM3, TNFAIP6, GUCA2A, OPCML, FAM216B, SFTPD, MARCHF1, ARHGDIG, CEP112, PPP1R9B, LY9, HEPH, BCAT1, DCN, CHRNA6, SLC44A4, CP, TMT1B, TTC9B, SLC40A1, CDH7, EPDR1, NOS1, ASB2, CRYM, MAB21L4, APOL3, OMD, HS3ST5, TEK, FCRLA, CSTA, RGS5, SLC67A1, RASGRF2, TMPRSS11F, ARC, TRPM6, CIDEC, F2RL2, PROM1, ZEB1, KCNC4, CACNG4, SLC29A2, CHST7, FOXE1, OR51E1, SLAMF7, TMEM200B, ACAN, ZNF831, KIAA0408, S100A8, SEMA3E, PENK, RGN, CCDC85A, EDAR, FAM81B, GREM1, GPRIN3, SPI1, HSPB7, FOLR3, ENPP1, KCNN3, GPR27, CALD1, CYP4F22, GUCY1A1, ABI3, CPVL, ASPN, ACSM1, GATA6, SLC15A3, RASGRP3, FOXJ1, SERPINB13, PLCB2, LRAT, REM1, RIC3, RNF180, ALX4, CCL3, GPR34, BDNF, NEXN, DOK6, SCARA5, A4GNT, GPR183, FLT1, GUCA1B, ERICH2, SLPI, PGR, TMIGD3, C4orf54, KLRD1, SLC1A6, NRIP2, ECSCR, KRT222, AGTR2, REG3A, MYCT1, CD248, KHDRBS3, CPQ, ELN, LAPTM5, EVI2B, TMIE, TMEM176B, NOVA1, SLC29A4, NHSL2, GRIK3, CYYR1, HEY2, RIMBP2, GRPR, NEGR1, IGLON5, ADAM33, CCL17, PARVB, VSIG2, ADAM23, DACT3, HCAR2, DES, BRINP3, DIO3, TNN, GATA4, MMP8, F2, PKIA, ZMYND10, DHRS2, MBOAT4, PIRT, CRB2, CCL16, SOX21, NFASC, RNF152, NRIP3, GNB3, CRHR2, WNT7A, RXFP1, OSER1, MPZ, SLCO6A1, DMKN, HSPA12A, GPR15LG, ADGRF4, CLEC14A, CD36, ADAMTS2, TTLL6, KCNE3, PTPRM, CFAP45, SCEL, SLCO5A1, DCLK2, KCNQ1, COL17A1, PLPP4, EEF1A2, DSG3, TMEM204, SCTR, MX2, GABRD, NTN1, GCM1, PTH1R, AKAP5, SLC1A3, AREG, ZMAT4, MPP4, GFRA1, CD2, FOXL2, TDRD5, ADAMTSL3, SYNPO2, DIPK2B, CSF2RB, KLRG1, DLL4, PRKG1, MFAP5, COL4A2, FBLN2, SLC7A2, PLVAP, LRRC18, SHANK2, OGN, EBF1, ELOVL4, AGBL4, DAW1, CXCL9, CYSLTR2, TMPRSS13, CCDC146, JAM3, APCDD1, TLR8, SVEP1, GDAP1L1, EPCAM, PPP2R2C, CUX2, SLC6A4, SLC27A6, CDSN, A2ML1, IL21R, CD1B, NLGN3, DACT1, IRAG1, TRABD2B, LRRC9, SLC16A9, CTXND1, TCF4, AMPH, ABCA9, GIMAP7, CPA3, OSR2, EPHB1, COL11A2, LGALS9, LMOD1, SUCNR1, CDH8, CYRIA, CRISPLD2, SIPA1L2, RBM20, CPT1C, CPA6, CFAP74, SNAP25, TNFRSF13C, ZC3H12B, ARHGAP15, NPL, POPDC1, ARMCX1, CACNA2D1, PTH, FBLN7, LTF, FGF10, GRID2IP, NPAS3, TBX2, KIT, CIMIP2B, BNC2, HNF4A, TMEM212, STOM, EBF3, NKX6-1, TDRD10, B3GNT3, TNIP3, RUFY4, BLNK, OR6C1, ARHGAP6, HHATL, AVPR1A, CTSL, CERKL, DLX1, CAND2, CNTNAP5, CCN4, LAMC3, DNALI1, RADIL, SIGLEC15, APBB1, PPFIA4, RAB17, MAGEB18, AGAP2, PCSK2, PRDM1, TMEM132C, NT5C1A, HLF, COL14A1, LRRN1, NEURL3, ADCY10, S1PR3, KIRREL3, ERN2, DPYSL5, CYP7B1, MPPED2, CAMK1G, GNAZ, IL2RG, DBX2, SOX9, XKR5, PIK3AP1, RDH12, SLCO2A1, TCN1, GALR1, TGFB3, ECM2, SERPINA1, FRMPD4, GXYLT2, OBP2B, MYH14, KRT83, PCP4, CHSY3, CFAP92, LRRC32, PLIN4, SERPINF1, FBXL7, SGPP2, COLGALT2, ACSBG2, C1QL3, SLCO3A1, GDF5, NR1I3, RBP1, PDGFRA, DNAH1, KIF26A, GATA5, EFCAB12, MT-CO3, CACHD1, DACH1, FGD5, SLC27A5, A2M, GPR4, GRB14, KCNE5, MAGEL2, ANKRD66, UNC5C, IL31RA, LRCH2, CROCC2, TKTL1, CAPN6, ATP1A2, FAM78A, GSPT2, KRT4, HTRA3, SLC22A2, HAND2, CACNA1D, TDRD9, CFTR, PRF1, PRAME, CCL28, KANK4, MYH11, STK33, CACNA1I, CCL8, FGFBP1, PRND, HK2, CECR2, CBLN2, EGR3, PRUNE2, SHH, ACKR1, TPPP3, AZGP1, NCCRP1, KERA, RELT, GLRB, CDH17, KLK12, TCF23, NPY, MCAM, PRR16, TMEM163, SLC12A8, GRHL2, WSCD1, BCL2L15, GPM6A, ZNF521, GREB1L, FRMD3, CFAP107, FRZB, PHLDA2, STRA6, SFRP4, DNM1, MMRN1, PRRT4, AR, DPP6, DYSF, GPAT2, ADRA2B, PDE10A, GRP, PLPP7, CLSTN2, LPL, DHCR24, SHE, PXDN, CH25H, CXCL2, ZKSCAN2, PTHLH, ADGRF1, OLFML2B, ABCG1, RFTN1, GDA, OLFML1, BMX, CFAP57, AFF3, AQP4, KCNJ3, CHRDL1, PLEKHS1, PPM1E, RBP4, KLHL13, WIF1, MOXD1, PKP1, FCN1, CCL19, ACE, NOS3, ID4, IL25, HTR1D, ASTN1, SLC2A9, MBNL3, KCNK2, TUB, DNAJB13, SORCS1, BMERB1, ADAMTS8, ANKRD1, R3HDML, SGCE, LCN2, FAM181B, LGI2, EPHA3, CACNA1C, LBP, HUNK, BTK, ANXA10, EPHA5, CCDC13, PRRX2, CREB3L1, CYP1A1, MYL4, SFRP2, KCNE2, LRRTM1, WNT3A, CHRNA5, RGS2, CDH19, ASPG, HTR1A, DRAXIN, MATN2, TMC5, CDH5, SLC13A4, HNMT, FFAR4, LRRN4, CIDEA, MERTK, MYO7A, TMEM150C, HOXD9, LY86, OLFM1, MPDZ, FAM240A, ABCA10, DISC1, GABRG1, CPEB1, RGS1, AK7, SLC22A17, BMP3, CCDC88A, EYA1, ADAMTS18, POU2AF3, ARHGAP30, PI15, KCNC2, PKDCC, SLC26A4, GRIK4, ALOX5, IL17B, CPN1, SEMA3A, MYOZ3, CRISPLD1, CYP26B1, NXPE4, COL4A1, GRM8, DNAH9, KCNA5, ENPEP, HOXD3, C1orf87, GRIP2, TNFRSF19, KCNT2, GABRP, KCNJ8, PMP22, NTNG1, PRDM6, SLC8A2, TRAT1, GNG11, CRB1, CEACAM20, CDHR3, F10, KRT14, BRSK1, OTOG, OTOGL, ADAMTS4, CCK, PDGFRB, C1orf141, NAALAD2, FREM1, SPATA18, ACTC1, TRAM1L1, ADCY2, DPF1, STUM, CD5, MSC, EDN3, PDLIM4, CYBB, KRT17, HOATZ, TPPP2, SH2D1A, PTCHD1, COL6A3, MBOAT2, ETV4, SCUBE1, BICC1, GJA5, NMUR2, SEMA3G, S100A1, UPK3BL2, CCL14, SEMA5B, SRPX2, LIF, KBTBD12, ENPP3, SLC2A2, PRKAG3, ADRA2C, NAPSA, UPP1, RGS16, KNG1, RSPO3, RHOJ, RCN3, ZNF711, BMPER, TMEM119, PLA2R1, NME9, MMP13, CD93, ITIH4, ADCY8, RFTN2, CPXM2, ATP13A4, MYH7, PTPRC, CTSH, C1QB, CNTN2, MAP6, TNNI2, PTN, CD34, ANK2, EPSTI1, NTM, PDE1B, TRO, TENM4, TFPI, AGXT2, MRAP2, GMNN, KLK14, ARHGAP25, CLDN10, SLC9A3, GAL3ST1, FBXO43, DHRS9, OLFM3, GALNT16, CCDC33, IRF4, CD24, TNFSF11, PCNX2, VIL1, SLC15A1, CLCA1, TMEM26, ESYT3, ADAMTS5, HAPLN1, PTGS1, TMOD2, JAK3, HCN4, CHGA, RASSF10, CLSTN3, GRIK5, SLIT3, ARNT2, GIMAP4, INSYN1, HAPLN4, COL4A4, CFAP99, PDE3A, SCAND3, NTRK2, ACTG2, CPZ, TMEM176A, CAPN13, B4GALNT3, MXRA5, BAMBI, ZSWIM2, C2, CIMIP1, DAAM2, MROH7, CATIP, NTN3, HCAR1, DIO2, PDE1A, RYR2, ANO4, IGSF10, ECT2L, SLC25A18, NXPH1, FXYD3, KCNN2, CLEC4D, TMEM132A, NPHS2, STEAP1, CD3D, SOSTDC1, PLCB1, FOXF1, RASL11B, COLEC11, DCSTAMP, LRP1B, KCNE4, GZMB, COL27A1, ENTPD1, COL5A1, CSF3R, ZEB2, SHISA3, SCUBE2, SLC5A8, RSPH4A, SPON1, ARSG, HECW1, MCF2L2, PLCL1, RNF17, HDAC9, RIMS2, SNCG, RBPJL, SPAG6, ARX, CYGB, FOXF2, MMRN2, LSMEM1, KCNMB1, SNCAIP, FGF12, IL13RA2, ZNF385B, B3GNT4, COL11A1, HOXA10, BEX5, ROPN1, CCL20, CYTIP, GFPT2, MFNG, TSPAN12, PCDH12, FAM169A, GLI1, STC2, GGTA1, GPM6B, TSPAN11, HPSE2, RASGEF1B, ALDH1A2, ANGPTL2, FSCN1, PPP1R9A, ADCY4, DGUOK, PPP1R14A, LRRN2, SLC5A5, ASIC2, C1QTNF2, ATP6V1G3, SULT1A3, ANGPTL7, WNT6, ADCYAP1, TFPI2, COL6A1, ESPN, PPP1R14C, ADGRA2, SLCO1A2, QPRT, ARHGAP4, C1S, PDE4C, TDRD1, LRP3, SLC30A2, ENPP2, LGALS12, WHRN, CRYBA4, ERICH3, TMPRSS4, FXYD1, HDC, ADAM28, KANK3, RGCC, ANGPT2, NDST3, CNTLN, CACNG7, MT-ND1, PRRG3, HBB, SEMA6A, TMEM108, VCAN, SLC60A1, GFRA2, FMN2, SLC6A15, SULF1, CFAP44, SLC8A1, POSTN, PADI1, CPE, CKM, SERPINA7, JCAD, ROBO4, SNAI2, NIM1K, ATP6V1B1, ITGAL, HPSE, PLXDC1, SHANK3, CIDEB, EYA4, DNAH3, PLA2G2F, CXCL14, TAGAP, FGF14, NPY5R, TRIB3, SLIT1, KRT15, CYP24A1, APOB, TNS4, MEIS2, AHRR, SLA, FOXC2, WTIP, GJC1, MYO3A, MSTN, NEK10, KCP, BARX2, BOC, A4GALT, RPRM, PADI3, MDGA1, ANO5, VOPP1, NTF3, PLCE1, BTNL9, GAP43, TEKT3, TIPE3, MEDAG, CMKLR1, LGI4, P2RX1, WNK4, LAMA1, BPIFB2, PNPLA1, LINGO2, GPC3, S100A12, NELL2, GIMAP8, BIN2, COL9A3, PREX2, PDE5A, UNC79, KLK10, OXTR, CNTN6, STK39, LRRC3B, SCART1, MYH6, EMCN, RGS22, LRP2, PPFIBP2, LDHB, HIC1, CRHR1, CCBE1, ABCA4, TWIST1, AEBP1, RCAN2, CXCL5, DCDC2, CIMAP2, BST2, ZBTB16, SHOX2, TRPC6, TAC3, KLK5, CYP46A1, GMFG, NR5A2, SHISAL1, RNASE6, GPR162, TRHR, DTX1, KLHL38, L3MBTL4, NPY1R, NOTUM, IQGAP2, CD1D, CCT8L2, PMP2, SERPINA9, NGF, KCNH2, DNAI2, EBF4, RERGL, CDA, MAGI2, NFAM1, NRXN2, CR2, IGFBP4, PRDM8, WNT4, JAM2, BMP7, OTUD7A, TCF21, CA4, OSR1, LIPG, VWDE, FOXP2, APOD, NGFR, JAKMIP2, LAMC2, PPP1R16B, POU2AF1, KCNA6, PKNOX2, COL6A6, CLCA2, ANO3, TSHR, COL1A1, TBX1, MRGPRF, ACTA2, MYZAP, GJB4, LRRC4B, TMEM273, CYP27A1, MUSTN1, RBM24, ONECUT3, PLA2G5, ZNF541, CLDN6, TRABD2A, MGAM2, GLIS1, NR2F1, TMPRSS11D, SERPINI2, CCM2L, CPED1, TTLL9, CHRDL2, ITGB2, PLS1, TMEM221, ZBED2, NPR3, NPR2, AGTR1, CD180, GRHL3, DMD, ABCA12, NCKAP1L, ADGRG7, LOX, CIMAP1B, ITGA4, CCR2, TRIM63, NOSTRIN, JPH4, CCL11, FN1, SCN7A
Column: bmb-58-2-95-supple2.xlsx-Table_S2-Unnamed_1

Genes (605): PCSK6, PDE11A, ARMH4, SH2D3C, ENG, SLC60A1, TRPC4, RORB, GPR15LG, KLK10, PTH1R, PLAU, TMEM45A, FILIP1L, ASB2, TTC22, GPRC5A, BACE2, NR4A1, ADCY5, ETV4, SEMA4B, CCND1, TCF23, RASAL1, TRIM29, SMOC1, VASH2, PPP1R1A, SERINC2, PPP1R14A, PDGFRL, MFAP2, GPIHBP1, TNFSF15, PCP4L1, PLTP, PTK2B, HTRA3, PRF1, TYRO3, SERPINB5, PARVG, NQO1, COL4A3, TBX2, PAPLN, ACTG2, HMCN2, FGFBP1, ADARB1, KCNMB1, OGN, EPB41L2, IRAG1, JCHAIN, SLCO4A1, EGFLAM, TM7SF2, GLRB, EFNB3, STAP2, CD36, ANGPT4, AGAP2, LAMB3, DUSP5, ARHGAP6, OMD, PRKG2, CHRM2, CSF3, MSI1, RASD2, SORBS1, ROBO4, VWF, DACT3, SLC6A12, ATP1B2, TSPAN18, PYGM, DMD, CCM2L, ADD2, SPP1, RGS5, DUSP6, C1QL3, MMP11, CDH6, SLA, TRPC3, TMEM204, NKD1, PTP4A3, FAM78A, FAIM2, WDFY4, ANGPTL1, PLVAP, LGALS3, CD93, MERTK, MFAP4, MSR1, KCNC4, DAAM2, NHSL3, HOXA10, APOLD1, ABI3, PLXDC1, COX4I2, STMND1, FA2H, SPARCL1, LAMA2, ITGAM, ELN, PFKFB3, SYNM, TIE1, ENTPD1, MYH11, MACROH2A2, ESR2, MYCT1, ITIH4, WNT6, APCDD1, SCUBE1, CNTFR, LIF, EREG, FGF10, MAP3K7CL, ARAP2, ITGA2, DIPK2B, RADIL, REEP2, LRRC9, ADAMTSL2, SFRP4, MAMDC2, HMGA1, OSBPL3, PLS1, PTPN7, TEK, ANGPT2, SERPINB2, GDA, LIMS2, KIAA0040, PPL, CYYR1, ZNF366, LGI2, KCNN2, MYOM3, ANK2, KCNK3, LAMC3, KCNQ4, FHL1, CSDC2, DNM1, CAPN6, PLEKHO1, ENPP2, USP43, TSPAN11, TGFA, TMEM200C, ADAMTS12, ABCA9, WSCD2, ADAM23, NBL1, SACK1H, SGIP1, DDIT4L, ADAM19, FRMPD4, KCNIP3, PREX1, SLITRK6, LEPR, RHOBTB3, ACVRL1, TNXB, IL1RAP, LAMA3, PREX2, EBF1, BICDL1, WNT7B, HPSE2, CYTH4, KCNH2, PARD6B, AFAP1L2, PNCK, DISC1, RECK, NTRK2, CXCL12, S100A14, STC1, FHL5, MASP1, ADAM22, LRP4, CACNA2D1, RGS18, PI16, EMCN, ISLR, SLCO1A2, ADRA1A, RPRM, TCF21, NRXN2, FRMPD3, CDH19, PRDM16, SBSPON, RYR2, NRIP2, CACNA1G, NREP, MKX, GCNT3, PC, SLC35F3, CD4, ADAP1, CLEC12A, SSC5D, IGSF10, CTNND2, NFASC, EFR3B, PCOLCE, CLDN2, MYLK, THSD7A, SYT8, FHIP1A, EDNRA, ADAMTSL1, FAM13C, CD44, SLC16A3, ACTC1, KLHDC8B, EHF, KCP, CHST2, IDI1, CNTNAP3, SPEG, SYNDIG1, PHF21B, SLC22A3, NRG2, DHCR7, USHBP1, PDE2A, PCDH18, NTN3, DLC1, MITF, GJB5, JPH2, GIMAP5, CRB2, PRKAG3, SLC40A1, SCARF2, KLHL38, RGS7BP, C4A, CACNA1C, COL15A1, CCDC3, FBXO32, HDAC9, MISP, ADGRF1, PKDCC, SLC16A9, LMO7, TAGAP, SLC7A2, ACTA2, SEMA3C, STAC, MEX3B, TENM3, CRISPLD1, P2RY2, TGFB1I1, PTGS2, CYP24A1, PCP4, GPR183, SERPINB8, THBS4, CLDN1, SOX18, CLDN4, LMTK1, AGTR1, CBFA2T3, CORIN, RSPO3, LRRC17, KLHL13, PKP1, HMCN1, RHOJ, PLCL1, TGFB3, ADRA2B, CCL21, OSR2, PGM5, TRPC6, SRD5A1, GJB4, ZBTB7C, SLC4A3, ARHGEF25, WDR72, EGLN3, SCARA5, THBS2, DOCK5, LPL, AFF2, RGS2, IGLON5, GPC3, TMEM26, POPDC2, SYT15, ADAMTSL3, SEMA6C, DLG2, CD248, LMOD1, PLD4, LRCH2, TRPV4, ASPN, TNFRSF11B, SSPN, PPP1R13L, COL4A1, PCDHAC2, KCTD12, NTF3, TNS1, ASRGL1, CX3CR1, UPK3B, GDF15, FABP3, NTRK3, LOXL4, DHCR24, RGS6, WNT2, COL17A1, RPS6KA2, IGFBP5, WSCD1, REM1, C1QTNF7, SYNPO2, GNB5, SERPINB10, GPR4, RIMS1, IGF1, MYRIP, PLCL2, MATN2, CLDN5, MYOCD, SLC30A2, PRRG3, PLEK2, ARMC3, DSG3, PRR33, ANLN, GALNT16, F13A1, LEF1, RRM2, ANKRD22, ANO4, MCAM, MACC1, MFNG, NTNG1, SCEL, CD37, RFTN1, LRRC4B, ADAMTS19, SLC4A11, MTSS2, NIM1K, LSAMP, RASL12, GLI1, CNN1, PLXND1, STX1B, PLAC9, LAYN, PCDH12, CNTN4, PTPRZ1, PECAM1, SGMS2, ELOVL6, UPP1, HMGCS1, HSPB7, NFATC4, LGI4, ATP8A2, OBSL1, RXRG, CLIC3, EML1, MOXD1, PTBP2, SOX9, EBF3, EPS8L2, SQLE, TNS4, NDN, LDLR, KLF2, ECM2, UPK1B, CALHM5, FGL2, CALCRL, SPTBN2, CKMT1B, PTCH2, IL21R, PDGFRB, GRIA4, KLHL23, CMYA5, SYNPR, LAMC2, RELN, ST3GAL1, HSPB6, CDCP1, CAPG, HENMT1, AGR2, GAL3ST4, PGR, NOX4, TUB, CFAP44, TAL1, PPP1R12B, ACTN2, RERGL, MET, PTPRB, PIK3CG, PRRT1, EXTL1, MMRN1, PDE1B, ITGA4, PDK4, CXCL6, MICAL2, CLDN10, ZMAT1, SERPINF1, EGFL7, AK5, SLC2A1, TBC1D2, CERKL, MSLN, EPHA2, HIC1, CST6, ADGRA2, KCNA5, MUC5B, EPHA7, PALLD, KIRREL3, KCNE4, BCL2, CD6, LRP3, WIF1, NRROS, RARRES2, ABCB11, NPY1R, ACAT2, FBXL22, HGF, RARRES1, CLIC2, CCN3, ITPR1, CHI3L1, AREG, FAM178B, PI15, PDLIM3, FLNC, POSTN, PTPRJ, CPED1, RYR3, NDRG1, PRR16, PRDM1, C3orf52, FGD5, CYP51A1, DGKI, C1QTNF9, STAB1, CDKN1A, CYRIA, CAP2, INAVA, ANXA8L1, CPAMD8, COL5A3, UPK3BL2, SYNE1, SVIL, VIPR2, CHRDL2, CD300LG, GIMAP8, RAMP3, RGL1, DES, SCN7A, LDB2, TGM1, SEMA5B, SHISA2, EVPLL, ST6GALNAC3, WFDC1, C3orf70, NHERF1, PTN, VTN, CNTN2, LAMA4, EBP, SGCA, ESAM, BCAT1, DKK2, DPT, LDB3, SBSN, RFTN2, AFF3, MVD, CYGB, FAT2, SYT9, PHLDA2, RASSF2, MICAL3, FAT4, SLC15A1, PENK, ARHGAP20, SECTM1, ATG9B, DENND2A, GREB1L, SLC16A12, WFIKKN2
Column: bmb-58-2-95-supple2.xlsx-Table_S3-Table_S3_List_of_DEGs_between_all_organoid_and_tissues

Genes (603): CDCP1, VIPR2, ADAP1, PLS1, LRCH2, SBSN, C1QTNF9, LAYN, CORIN, CKMT1B, FILIP1L, EFNB3, DUSP6, EPHA7, KCNC4, TNFSF15, RSPO3, OGN, PENK, SYT15, ADAM23, RHOBTB3, CFAP44, PTPRB, COL4A1, CDH6, THBS2, TRPC3, PRR33, TGFA, EFR3B, LOXL4, ACTG2, CHRDL2, CNTNAP3, CACNA2D1, LDB3, IGSF10, LDLR, PI15, PARVG, PDGFRL, CLIC2, AFF3, SCEL, PRDM16, KCNK3, NOX4, ASPN, CERKL, FABP3, ARHGEF25, C3orf52, GJB4, SEMA3C, FAIM2, CAP2, THSD7A, MSR1, POSTN, CNTN2, SEMA4B, ISLR, WNT6, PRR16, ABCB11, OBSL1, HTRA3, LAMA2, SERPINB8, JCHAIN, SYT9, CALHM5, ANGPT4, HOXA10, TIE1, TMEM204, RORB, WDFY4, SYNM, ACVRL1, GDF15, ADAM22, LAMC2, DUSP5, FAT4, HENMT1, TMEM200C, KLF2, ABCA9, PLD4, SLC40A1, ANLN, KCNA5, ADRA2B, FAT2, EBP, RFTN1, KCNE4, CST6, CLDN2, KCTD12, AFF2, NFATC4, CLEC12A, GPR4, AK5, FRMPD4, TRPV4, WSCD2, RASL12, GCNT3, PCP4L1, DISC1, UPP1, ZMAT1, ITGAM, FAM178B, RYR3, CPED1, GPR183, TBX2, RHOJ, FAM13C, VTN, LRP3, PDE1B, SLCO1A2, AFAP1L2, PCDH18, GLI1, SGIP1, FHL1, HMGA1, DACT3, PC, ELOVL6, ATG9B, CALCRL, USHBP1, TTC22, ARHGAP20, PCP4, SERPINB2, LRRC4B, ANGPTL1, LMO7, LAMC3, PDK4, LRRC17, SYNPO2, SYT8, DHCR7, CYRIA, ANXA8L1, SLC22A3, MEX3B, TGM1, ADCY5, GALNT16, ADAMTSL1, MISP, RGS7BP, GDA, SLC6A12, PPP1R14A, CYP51A1, LEPR, PREX1, ANK2, PDE2A, SCUBE1, SBSPON, ANO4, LAMA3, FHL5, IGFBP5, PDLIM3, FLNC, ENTPD1, IL21R, PECAM1, RYR2, CD4, HSPB6, CLDN10, ADAMTSL3, EMCN, HDAC9, KIRREL3, MUC5B, GPC3, PAPLN, MITF, STX1B, SLA, ESAM, PRRG3, SPARCL1, KCP, LRRC9, SOX9, NRROS, PDE11A, MSI1, ADAM19, ECM2, PLAC9, BICDL1, LMTK1, PLEK2, PTH1R, CSF3, FA2H, PHF21B, NFASC, SSC5D, PGR, SLC4A3, CLDN5, SPP1, LRP4, ADAMTS12, CRISPLD1, OSR2, PI16, ITGA4, CX3CR1, CPAMD8, SLC16A9, STAC, GREB1L, PLTP, ITGA2, ARAP2, SECTM1, HMCN1, MVD, CACNA1C, SLC2A1, TCF23, MMP11, UPK3BL2, HIC1, RARRES1, MATN2, CD37, LPL, PRKAG3, MAP3K7CL, F13A1, RARRES2, CMYA5, RECK, RASSF2, CACNA1G, HMCN2, SEMA5B, SERINC2, LDB2, ARMC3, TBC1D2, SQLE, POPDC2, SACK1H, PLCL2, CLDN1, TGFB3, AGTR1, OSBPL3, KCNIP3, PRDM1, SFRP4, MET, ZNF366, EBF3, SLC4A11, RGS5, EXTL1, EDNRA, SRD5A1, DES, RPS6KA2, PTPRZ1, TAGAP, RPRM, ADARB1, PTCH2, LIMS2, LIF, NR4A1, SMOC1, SYNDIG1, ZBTB7C, CXCL6, SHISA2, RGS2, DLC1, TM7SF2, PDGFRB, ARMH4, KIAA0040, PTPN7, TYRO3, CLIC3, SCARA5, EHF, PLEKHO1, MFAP4, SLC16A12, STAP2, ADAMTS19, ST6GALNAC3, LAMA4, CAPN6, KLHL38, KCNMB1, MERTK, TSPAN18, DPT, AGAP2, RIMS1, SLC7A2, RRM2, USP43, GLRB, PRF1, TNS1, CYYR1, MAMDC2, EPB41L2, CNTFR, LEF1, BACE2, PLXND1, TNXB, HGF, MACROH2A2, MYOCD, COL5A3, PTP4A3, PCDHAC2, CAPG, SLC60A1, C1QL3, CXCL12, GPIHBP1, NREP, RGS18, PLCL1, ROBO4, RGL1, PKDCC, GAL3ST4, PCOLCE, PPL, S100A14, HPSE2, CNTN4, COL17A1, NRIP2, RFTN2, OMD, PTK2B, PGM5, ASB2, NRXN2, CHRM2, DIPK2B, NTF3, ADAMTSL2, SOX18, SGMS2, DGKI, PPP1R13L, CBFA2T3, MICAL3, UPK3B, RERGL, NDN, SCARF2, ADGRF1, TRIM29, DHCR24, IDI1, COL4A3, CYP24A1, PTPRJ, FRMPD3, KLK10, JPH2, MYLK, CCDC3, EML1, VASH2, KCNN2, NRG2, TEK, CD248, PARD6B, FHIP1A, NKD1, EREG, SLC30A2, PHLDA2, FGFBP1, PIK3CG, PLVAP, PREX2, CD300LG, AGR2, NQO1, PTN, SERPINF1, CRB2, ACTN2, SYNPR, DLG2, DKK2, SCN7A, PPP1R1A, TUB, WDR72, DENND2A, SERPINB10, ENPP2, CD6, DMD, CCN3, GPRC5A, C4A, WNT7B, WSCD1, DAAM2, MFNG, ITPR1, NIM1K, ANGPT2, CD93, PRRT1, CYTH4, CYGB, KCNQ4, WFIKKN2, MACC1, ADGRA2, PKP1, SSPN, RADIL, RASD2, ABI3, PTBP2, TCF21, EVPLL, GNB5, STC1, LAMB3, IGF1, SERPINB5, UPK1B, REM1, TNS4, LGI2, MOXD1, CDH19, PRKG2, SLC35F3, KLHL13, NDRG1, ACTA2, SLCO4A1, DNM1, PLAU, SORBS1, CDKN1A, NTRK3, RXRG, MYH11, REEP2, BCL2, TENM3, WIF1, ACAT2, FBXO32, GRIA4, ITIH4, CCM2L, ACTC1, CSDC2, PTGS2, SGCA, SYNE1, EPS8L2, KLHDC8B, APOLD1, EPHA2, RGS6, KCNH2, MTSS2, CD36, SLC16A3, RASAL1, ADRA1A, C1QTNF7, ST3GAL1, PNCK, VWF, INAVA, NTN3, CNN1, CHI3L1, EGLN3, CCND1, ATP1B2, SLC15A1, DOCK5, CLDN4, NHSL3, CD44, LSAMP, PALLD, NTNG1, WNT2, GPR15LG, ENG, ETV4, HSPB7, IRAG1, WFDC1, MICAL2, COX4I2, HMGCS1, CHST2, STMND1, SH2D3C, TSPAN11, NTRK2, ASRGL1, MKX, FGD5, TAL1, MYCT1, SEMA6C, CTNND2, BCAT1, IL1RAP, PCDH12, MMRN1, TRPC6, TRPC4, FGL2, IGLON5, GIMAP5, EGFLAM, SPEG, DSG3, C3orf70, PCSK6, MSLN, MYRIP, TMEM45A, TMEM26, THBS4, MASP1, ARHGAP6, TGFB1I1, AREG, RELN, FAM78A, LMOD1, EBF1, LGALS3, DDIT4L, P2RY2, COL15A1, ELN, PYGM, ADD2, SVIL, APCDD1, GIMAP8, STAB1, NHERF1, CCL21, RAMP3, GJB5, MFAP2, ESR2, SPTBN2, TNFRSF11B, EGFL7, PFKFB3, LGI4, PLXDC1, ANKRD22, FBXL22, PPP1R12B, FGF10, SLITRK6, ATP8A2, NPY1R, MCAM, MYOM3
Column: bmb-58-2-95-supple2.xlsx-Table_S3-Unnamed_1

Paper: PMC11875743 (part 1 of 2)
